Paper: PMC9119937
Source: Rummagene, which extracts columns of genes from supplementary tables. Genes are given as human symbols even where the study used another organism, and not in the table's order.

Column: NIHMS1791064-supplement-2.xlsx-Table_S2-Unnamed_1
Caption: of 986 identified proteins with an average of 390 identified proteins per single cell (**Table S2**)
Genes (893): A2ML1 AASDH ABHD10 ABHD11 ABHD12B ACAA2 ACADVL ACAT1 ACE ACIN1 ACLY ACO2 ACTBL2 ACTN1 ACTN4 ACTR1A ACTR2 ACTR3 ADD1 ADH5 ADIRF AHNAK AIF1 AIFM1 AK2 AK3 AKAP11 ALDH1A1 ALDH2 ALDH6A1 ALDH9A1 ALDOA ALDOC ALOX12B ALOX5 ALOXE3 ALYREF ANP32A ANP32B ANXA1 ANXA11 ANXA3 ANXA4 ANXA5 ANXA6 ANXA7 AOC3 APMAP APOL2 AQP1 ARCN1 ARF4 ARF5 ARHGDIA ARHGDIB ARHGEF2 ARL6IP5 ARPC1B ARPC2 ARPC4 ARPC5 ARRB1 ART4 ASAH1 ATL3 ATP1B3 ATP5F1A ATP5F1B ATP5F1C ATP5F1D ATP5ME ATP5MF ATP5MG ATP5PB ATP5PD ATP5PF ATP5PO ATP6V1A ATP6V1B2 AZGP1 B2M BACC1 BAHCC1 BCAP31 BFSP2 BLMH BMAL2 BPI BST2 BTNL9 BUB3 BZW1 C1QBP CA4 CACNA1C CALCRL CALD1 CALR CALU CAMK2D CANX CAP1 CAP2 CAPG CAPN1 CAPN2 CAPNS1 CAPRIN1 CAPZA1 CAPZA2 CAPZB CASKIN1 CASP14 CAST CAT CAV1 CAV2 CAVIN1 CAVIN2 CAVIN3 CBX3 CCT2 CCT3 CCT4 CCT5 CCT6A CCT7 CCT8 CD36 CD59 CD74 CD81 CD99 CDC37 CDC42 CDH13 CDK7 CDSN CEACAM6 CEP250 CEP97 CES1 CFL1 CHCHD3 CHD3 CIRBP CIT CKAP4 CLDN5 CLIC1 CLIC2 CLIC4 CLTA CLTB CLTC CNDP2 CNN1 CNN3 COMT COPA COPB2 CORO1A CORO1B COTL1 COX5A COX6C COXFA4 CPA4 CRIP2 CRYAB CS CSRP1 CSRP2 CTNNA1 CTNNA2 CTNNB1 CTNND1 CTSB CTSC CTSD CTSG CTSH CTSZ CTTN CYB5A CYB5R3 CYBB CYC1 CYFIP1 DAD1 DARS1 DCD DCTN1 DCTN2 DDAH2 DDOST DDX17 DDX39A DDX39B DDX5 DDX56 DDX6 DECR1 DES DHRS7 DHX9 DIAPH1 DLAT DLD DLST DMXL2 DNAH8 DNAJB11 DNM2 DPYSL2 DPYSL3 DSC1 DSC3 DSG1 DSP DSTN DYNC1H1 DYNC1I2 DYSF ECE1 ECH1 ECHS1 ECI1 ECM1 EEF1B2 EEF1D EEF1G EEF2 EFHD2 EFTUD2 EHD2 EHD3 EHD4 EIF3G EIF3K EIF3L EIF4A3 EIF5A ELANE ELAVL1 ELOB ENG ENO1 ENSA ENTPD1 EPB41L2 EPHX1 EPRS1 EPX ERAP1 ERH ERP29 ERP44 ESAM ESYT1 ETFA ETFB ETHE1 EZR F11R F13A1 FABP5 FAM81A FARSB FAU FDPS FERMT2 FERMT3 FGD6 FH FHL1 FILIP1L FKBP2 FKBP5 FLNA FLNB FLNC FLOT1 FLOT2 FSCN1 FTH1 FTL FUS GAA GANAB GAPDH GCA GFM1 GGCT GGH GIMAP1 GIMAP4 GIMAP5 GIMAP8 GJB7 GLS GLUL GLYR1 GM2A GNAI2 GNG12 GNG5 GOLGA4 GOT2 GPD2 GPI GPNMB GSDMA GSR GSS GSTK1 GUSB H1-0 H1-1 H1-10 H1-2 H1-5 H2AC21 H4C1 HABP2 HACD3 HADH HADHA HADHB HAUS8 HBA1 HDGF HDGFL3 HEXB HINT2 HK1 HLA-A HLA-B HLA-C HLA-DRA HLA-DRB1 HLA-E HLA-G HMGA1 HMGB1 HMGB2 HMGCL HMGCS1 HMGN1 HMGN4 HNRNPA0 HNRNPA2B1 HNRNPA3 HNRNPAB HNRNPD HNRNPDL HNRNPF HNRNPH1 HNRNPH2 HNRNPH3 HNRNPK HNRNPL HNRNPM HNRNPR HNRNPU HNRNPUL2 HP HP1BP3 HPGD HSD17B10 HSD17B11 HSD17B12 HSD17B4 HSP90AA1 HSP90AB1 HSP90B1 HSPA12B HSPA2 HSPA4 HSPA5 HSPA6 HSPA8 HSPA9 HSPB1 HSPB8 HSPD1 HSPE1 HYOU1 IDH2 IDH3A IFI16 IFI30 ILF2 ILF3 IMMT IQGAP1 ITGAX ITGB1 ITGB2 JAM3 JUP KANK3 KATNB1 KCNIP3 KCTD12 KDM5B KHDRBS1 KHSRP KIAA1217 KIF14 KIF20B KIF22 KLHL4 KLHL41 KPLCE KPNB1 KPRP KTN1 LAMP1 LAMP2 LAMTOR1 LAP3 LARP1 LASP1 LBR LCP1 LDHA LDHB LGALS1 LGALS3BP LIFR LIMS1 LMAN1 LMAN2 LMNA LMNB1 LMNB2 LMO1 LONP1 LRPPRC LRRC39 LRRC59 LSM2 LSM3 LSM5 LSM6 LSM8 LSP1 LTA4H LTF LUC7L3 LYZ MACF1 MACROH2A1 MAN2B1 MANF MAOA MAOB MAP4 MATR3 MDH1 MDH2 MECP2 MGST3 MICAL3 MICOS13 MLEC MNDA MOGS MPO MPP4 MSN MT-ATP6 MT-CO2 MUC5B MVP MXRA7 MYBPHL MYH10 MYH11 MYH14 MYH9 MYL6 MYL9 MYLK MYO18A MYO1C MYO5A MYO7B MYZAP NACA NAPSA NCCRP1 NCLN NCSTN NDUFB10 NDUFS3 NES NEXN NHERF2 NNT NONO NOP58 NPC2 NPM1 NPTN NSF NUCB1 NUCB2 NUCKS1 NUCLEOLIN NUMA1 NUP188 NUP58 OFD1 OLFM4 OTOF OTUB1 P4HB PA2G4 PABPN1 PACSIN2 PAICS PALMD PARP1 PCBP1 PCBP2 PCGF1 PCK2 PCYOX1 PDCD6 PDCD6IP PDE4D PDIA3 PDIA4 PDIA6 PDLIM1 PDLIM7 PEA15 PECAM1 PERP PEX1 PFDN5 PFDN6 PFKL PFN1 PGD PGK1 PGM5 PGRMC1 PHB1 PHB2 PHF8 PICALM PIP PKM PLD3 PLEC PLEKHA7 PLS3 PML PNN PNPLA6 PODXL POR POTEE PPIA PPIB PPM1F PPP1CA PPP2R1A PRDX1 PRDX2 PRDX3 PRDX4 PRDX5 PRDX6 PREP PRKAR2A PRKCSH PRKDC PRMT1 PRPF19 PRPF8 PRSS3 PRTN3 PRX PSAP PSAPL1 PSIP1 PSMA2 PSMA3 PSMA4 PSMA5 PSMA6 PSMB10 PSMB2 PSMB3 PSMB8 PSMB9 PSMD11 PSME1 PSME2 PSME3 PTBP1 PTMA PTMS PTPN6 PTPRC PURA PURB PXN RAB10 RAB14 RAB1A RAB1B RAB35 RAB5A RAB5B RAB5C RAB6C RAB7A RAB8A RAB8B RACK1 RAD23B RALA RALB RALY RAN RASIP1 RBM39 RBP3 RCN1 RDX RECQL REEP5 RETN REV3L RGS2 RGS3 RNASE3 RNH1 RNPEP RO60 RPA1 RPL10A RPL11 RPL12 RPL13 RPL14 RPL15 RPL17 RPL18 RPL18A RPL19 RPL21 RPL22 RPL23 RPL23A RPL24 RPL27 RPL28 RPL3 RPL30 RPL31 RPL34 RPL35 RPL35A RPL4 RPL6 RPL7 RPL7A RPL8 RPL9 RPLP2 RPN1 RPN2 RPS11 RPS12 RPS13 RPS14 RPS15A RPS16 RPS17 RPS18 RPS19 RPS2 RPS20 RPS21 RPS23 RPS24 RPS25 RPS28 RPS3 RPS3A RPS4X RPS5 RPS6 RPS7 RPS8 RPS9 RPSA RRAS RRBP1 RSU1 RTN4 RUVBL1 S100A10 S100A11 S100A14 S100A16 S100A4 S100A6 S100A8 S100A9 SACM1L SAMHD1 SARNP SCAMP2 SCARB2 SCG2 SCP2 SEC11A SEC31A SERPINA1 SERPINA3 SERPINB1 SERPINB6 SERPINH1 SF3A1 SF3A3 SF3B1 SF3B3 SF3B4 SFN SFPQ SFTPB SFXN3 SH3BGRL3 SHMT2 SLC25A11 SLC25A24 SLC25A3 SLC25A5 SLC25A6 SLCO2A1 SLURP1 SMARCA5 SMARCC2 SMC3 SND1 SNRNP200 SNRNP70 SNRPA SNRPA1 SNRPB2 SNRPD1 SNRPD2 SNRPD3 SNRPE SNTB2 SNU13 SOAT1 SOD2 SPATA7 SPCS2 SPCS3 SPTAN1 SPTBN1 SPTBN4 SQOR SRP14 SRSF1 SRSF3 SRSF7 SSB SSBP1 SSR1 SSR3 SSR4 STING1 STOM STOML2 STX12 STX7 SUB1 SUCLG2 SUDS3 SUN1 SUN2 SYNCRIP SYNE3 SYNGR2 SYNJ2BP SYPL1 TAF15 TAGLN TAGLN2 TALDO1 TANK TAP2 TARBP1 TARDBP TBXAS1 TCIRG1 TCP1 TGM1 TGM2 TGM3 THAP5 TJP1 TJP2 TKT TLN1 TM9SF4 TMED10 TMED5 TMED9 TMEM109 TMEM33 TMEM43 TMOD3 TMPO TMSB10 TMSB4X TNS3 TOP2B TPD52L2 TPI1 TPM1 TPM3 TPM4 TPP1 TPPP3 TPR TRA2B TRAM1 TRIM28 TRIP10 TRIR TRPM1 TSPYL2 TTR TUBA4A TUBB TUBB3 TUBB4A TUBB4B TUFM TXN TXN2 TXNDC5 TYMP U2AF1 U2AF2 UACA UBA1 UBAP2L UGGT1 UGP2 UQCR10 UQCRC1 UQCRC2 UQCRQ USP34 VAPA VASP VAT1 VCL VCP VDAC1 VDAC2 VDAC3 VIM VPS11 VPS35 WARS1 WASF3 WDR1 XPO1 XRCC5 XRCC6 YWHAB YWHAE YWHAG YWHAH YWHAQ YWHAZ ZC3HAV1L ZFYVE1 ZNF207 ZNF548

Column: NIHMS1791064-supplement-4.xlsx-Table_S4-Unnamed_1
Caption: (∼20% of quantifiable proteins) that were differentially abundant across the three cell population groups/clusters (**Table S4**)
Genes (87): ACADVL ACAT1 ACTN4 ACTR2 ACTR3 ALDH2 ARHGDIB ARPC2 ASAH1 ATP5PD CALR CAV1 CAVIN1 CFL1 CLIC1 CLTC CORO1A CS CTSC CTSD ECH1 ERP29 ETFA FH GANAB GAPDH GPNMB GSTK1 H1-0 H1-5 HADHA HADHB HLA-DRB1 HNRNPA2B1 HNRNPD HNRNPH1 HNRNPK HSD17B12 HSD17B4 HSP90AB1 HSP90B1 HSPA8 HSPA9 ITGB2 LAMP1 LAMP2 LCP1 LGALS3BP LMNA LYZ MICAL3 MYH14 MYH9 MYL6 MYO18A MYO1C NAPSA NPM1 PDIA4 PFN1 PHB1 PKM PLEC PRDX2 PRDX3 PSAP RAN RPN1 RPS6 RTN4 SERPINA3 SFTPB SLC25A5 SOD2 SPTBN1 SQOR STOM TGM2 TLN1 TMEM33 TPM1 TPM3 TPM4 TRPM1 TUBB VIM YWHAZ

Column: NIHMS1791064-supplement-3.xlsx-Table_S3-Unnamed_1
Caption: the 19 single cells (40% presence) for quantitative analysis, resulting in 402 quantifiable proteins (**Table S3**)
Genes (358): AASDH ACAA2 ACADVL ACAT1 ACO2 ACTN4 ACTR2 ACTR3 AHNAK ALDH2 ALDOA ANXA1 ANXA5 ANXA6 AOC3 APMAP ARF5 ARHGDIB ARL6IP5 ARPC1B ARPC2 ARPC4 ARPC5 ART4 ASAH1 ATP5F1A ATP5F1B ATP5F1C ATP5F1D ATP5ME ATP5MF ATP5MG ATP5PB ATP5PD ATP5PF ATP5PO B2M BCAP31 BMAL2 BPI C1QBP CACNA1C CALR CANX CAP1 CAP2 CAPG CAPZA2 CAPZB CASP14 CAT CAV1 CAVIN1 CAVIN2 CCT2 CCT4 CCT7 CCT8 CD74 CDC42 CDK7 CEP250 CFL1 CKAP4 CLIC1 CLTC CNDP2 CORO1A COX5A COX6C CS CTSC CTSD CYB5R3 DCD DDOST DDX17 DDX39B DECR1 DHX9 DLD DLST DMXL2 DNAH8 DNAJB11 DPYSL2 DYNC1H1 ECH1 ECHS1 EEF1D EEF1G EEF2 EIF5A ENO1 ERH ERP29 ETFA ETFB FAU FERMT3 FH FLNA FLNB FUS GANAB GAPDH GIMAP1 GNAI2 GNG5 GOLGA4 GOT2 GPNMB GSTK1 H1-0 H1-10 H1-5 H4C1 HABP2 HADH HADHA HADHB HAUS8 HBA1 HK1 HLA-DRA HLA-DRB1 HMGA1 HMGB1 HMGN1 HNRNPA0 HNRNPA2B1 HNRNPA3 HNRNPD HNRNPF HNRNPH1 HNRNPH3 HNRNPK HNRNPL HNRNPM HNRNPR HNRNPU HNRNPUL2 HP1BP3 HSD17B10 HSD17B12 HSD17B4 HSP90AA1 HSP90AB1 HSP90B1 HSPA12B HSPA5 HSPA6 HSPA8 HSPA9 HSPB1 HSPD1 HSPE1 HYOU1 IDH2 ILF2 ILF3 IMMT IQGAP1 ITGB2 KIF14 KIF20B KLHL41 KTN1 LAMP1 LAMP2 LAP3 LCP1 LDHA LGALS1 LGALS3BP LMNA LMNB1 LMNB2 LMO1 LTA4H LYZ MACROH2A1 MDH2 MICAL3 MPO MPP4 MSN MT-CO2 MVP MYH11 MYH14 MYH9 MYL6 MYO18A MYO1C NAPSA NNT NPC2 NPM1 NUCLEOLIN NUMA1 P4HB PCBP1 PCGF1 PDIA3 PDIA4 PDIA6 PFN1 PGK1 PHB1 PHB2 PKM PLEC PLEKHA7 PPIA PPIB PPP2R1A PRDX1 PRDX2 PRDX3 PRDX5 PRDX6 PRKCSH PRKDC PRSS3 PSAP PSMB9 PSME1 PTBP1 PTMA PTPRC RAB10 RAB14 RAB1A RAB5C RAB7A RACK1 RALY RAN RASIP1 RNH1 RPL10A RPL11 RPL12 RPL13 RPL18 RPL18A RPL19 RPL22 RPL23A RPL27 RPL28 RPL3 RPL35 RPL35A RPL6 RPL7 RPL7A RPL8 RPL9 RPLP2 RPN1 RPN2 RPS11 RPS13 RPS14 RPS15A RPS16 RPS18 RPS19 RPS2 RPS20 RPS24 RPS25 RPS3 RPS3A RPS4X RPS6 RPS7 RPS8 RPS9 RPSA RTN4 S100A11 S100A4 S100A6 S100A8 S100A9 SAMHD1 SCARB2 SERPINA3 SERPINB1 SFN SFPQ SFTPB SLC25A11 SLC25A24 SLC25A3 SLC25A5 SLC25A6 SNRPB2 SNRPD1 SNRPD2 SNRPD3 SOD2 SPATA7 SPTAN1 SPTBN1 SQOR SRP14 SRSF1 SSBP1 STOM SUB1 SUDS3 SUN2 SYNCRIP SYNGR2 TAGLN2 TALDO1 TANK TGM2 THAP5 TKT TLN1 TMED10 TMEM33 TMPO TMSB4X TPI1 TPM1 TPM3 TPM4 TPP1 TRPM1 TSPYL2 TTR TUBB TUBB4B TUFM TXN U2AF1 UBA1 UQCR10 UQCRC1 UQCRC2 VCP VDAC1 VDAC2 VDAC3 VIM WDR1 XRCC5 XRCC6 YWHAB YWHAE YWHAQ YWHAZ
